Gene lists read by software from the paper's tables and supplementary files (Rummagene). Names were converted to human gene symbols, whatever the organism studied; row order is not kept.

Genes (105): GRIN1 PITPNA GRIK3 DHDH TPPP2 SRRM1 UBE2L3 DHCR24 PTPRN2 PSMB3 CCT5 FGFRL1 ITGA8 TUBA3D RILPL1 L1CAM NUCB2 DCTN1 ZNF384 NTMT1 NRXN1 CCN3 GLUL MARK2 UBE2N ENAH PRDX6 MCTS1 DAZAP1 METAP2 RBFOX1 ACTR1A CHAF1A COL26A1 PFDN1 GPR183 NMUR2 HMGB3 ANXA7 DSTN DOCK1 NCOA4 LENG8 PPP2R5E MAPRE3 ABAT DOK7 FGFR2 RAB6A CDYL2 KHDRBS2 EIF4G2 AOC1 EIF3B EPB41L5 ERICH2 RRM1 AP3D1 SF3B1 BICD1 OGT NOG RBM14 PCNP RBM4 SOD1 PTGES3 LRP6 CSTB ZFP36L1 PRKRA BMP1 ALYREF ATP5ME PRMT1 RAB11B ZAR1L CENPE PLOD1 LENG9 RAC2 CCT8 PLXNA2 ELOB PSMB5 EIF5 PPP1R3D EEF2K GPATCH4 MAP4K3 LYAR MAX NPR2 UNC93A EIF4G1 FABP12 ZNF318 SLC25A14 PSMD10 NIT2 TNRC6A CYP3A5 SCYL2 WDR5 CARS1
Column: NIHMS2130846-supplement-Supplementary_Tables.xlsx-TableS3_EarlyVsLate_Diff-Gene_names

Genes (479): UQCRH HCN4 MEPCE BIRC3 OLAH RHBDD1 NDUFA5 THSD4 GPATCH8 KAZALD1 PDPR PPIA MAP3K9 GEN1 IRF1 FANCD2 ZRANB3 MRPL37 FBN1 PDLIM7 MIB2 SPAG7 GPT2 IL17RD NMUR2 PALS1 SKIC2 HELZ2 DNAJC15 PSMB3 ATP6V0A1 PARP15 PAF1 ASCC1 BICD1 RNASET2 TIGD4 KIRREL2 TLR8 SLIRP GIMAP5 KLHL28 L1CAM SRSF4 CMPK1 NUP214 BANF1 ITGA8 NBR1 KLHL6 ZUP1 UBC NSMCE1 CLTC CAMK2D SACS MRPL43 CDC37 TSPAN33 SDAD1 TBK1 ECHDC3 CALM2 MAX FNTA XPNPEP1 BCHE CDK5RAP2 SLC28A3 TMEM50B NOTCH1 ZCCHC24 DUOX1 PGP MEGF6 PGPEP1 DTL DYNLRB2 CLN6 FRRS1 ATAT1 MAP4K3 TREX2 INSIG2 AOC1 ABCA3 ANKFY1 EDF1 SSUH2 RND3 ANGPTL6 SETD2 NOP58 GRIK2 SYT1 PFDN5 TP53BP1 STAT5B POGLUT1 DNPH1 MAP4 COXFA4 ZNF598 NLE1 LIMD2 PCIF1 KIF20A GPD1 MPDU1 SNU13 STEEP1 REEP5 BAIAP3 NFKBIE LGMN CNTN3 CNGA3 USP48 CHSY3 LGALS4 CMTR1 KLHL5 TENT4A CEP162 CDA COL27A1 JAK2 HEXA NEDD8-MDP1 DDX39B HK2 MPEG1 NPC2 TEX15 SLC16A14 MET APEH SETMAR COL26A1 YWHAZ SMG1 MELTF MME PSMA8 ZBTB48 RPL10 FBN2 EIF5 ZMAT3 GSTA3 KCNH7 DHX16 RPA2 EMC10 SIAE CACNA2D4 NPSR1 HS6ST3 COL22A1 RAB13 TUT4 CISD3 ACTB LAMA2 TRANK1 GRIN2B TLL1 OVOL1 BIRC7 HMCN2 HPGDS NUCB2 LSM6 IRF5 HSPA8 RRP1B PGGHG COL12A1 ALKBH2 KAT6B ENDOG IDH3A ARPC4 ODC1 ZC3HAV1L INTS1 CSTB IRF8 DUSP3 ZAR1L ICE2 RRAD ADRA1A BMP1 VPS4B NID1 DNPEP CNBD2 GPR179 CTRL CBX1 CAPN9 HMCN1 TCERG1 CCNF SEPTIN11 EPSTI1 PEPD LOXL2 DAZAP1 SLC46A1 PUF60 TATDN1 ADAR TIAM2 CD109 MZT1 RPLP2 SNRNP200 RELA SLC34A1 HSPA12A BTF3 AQP4 NRSN1 ANAPC4 ATP5ME CSTA PLAAT3 DCTN6 CXorf58 FLNA GLRX NSUN4 KLHL10 RNF40 C5 NCAN CWC25 RBBP9 ANKRD50 AKAP17A SOAT1 XIAP PQBP1 EEF1AKMT2 UBB GRB2 ATP5PB TPM1 CREBBP SDCBP ACSM5 CRIP1 SPART AGPS SEC62 MBNL2 SOCS2 RIGI RPGR PMPCB DYRK2 NDUFB7 SLC11A2 MYO3B UBLCP1 RECK AIMP1 TKT SNAPIN RHBDL2 NFYB MLX SPTBN5 FAM32A TAF5L TRMT61A PPA1 WDR53 USP19 NAV3 RAE1 CYB5A METTL24 FSTL5 DXO NPDC1 VWA8 TAF6 KLF18 LKAAEAR1 ATP5MC3 COL4A1 RDX CHMP2A CSRP3 FAT4 GALC GIMAP7 REM1 VPS26B CDHR1 RRM1 NCKAP5 AVP NUP153 GRIK3 ADSL ZZEF1 ITM2A LRRN2 CNGA2 TNR SLC18B1 WDR5 TSPAN18 RET SLX4 COX5B ADSS1 ERG DPP3 SULT1B1 SSR2 CRHR2 ANKRD26 PLIN2 MRC2 TPPP2 EEF2 GPR183 MTA1 RPA1 RANBP2 KCNB2 VKORC1L1 KLHL24 MTBP TRPM3 SLC3A1 VRK1 C1QTNF4 SERINC3 WDR44 GIMAP1 AKR1A1 CSF3R HSD17B2 SLC22A3 MLYCD SKIC3 GOLGA4 GSTM3 SRL C1QL4 CHMP5 DTNB TNFRSF11A RER1 TNIP1 RNASEK NIF3L1 DUSP16 FLI1 R3HDM4 SLC17A6 CREB3L3 FASLG BIRC2 POLR2A ACHE PBLD FTSJ3 NLGN4X CYP3A5 SLC1A2 PARP12 KLHDC4 FBXL7 TRIM3 GPR19 ATP10A ARHGAP20 NOG SMPDL3B GIMAP4 LACTB MPP7 ZNFX1 NDUFV1 TAGLN3 APP SERPINB11 NGB TMSB10 SART1 SON PYURF HELB SLC6A5 TMEM164 ANK1 SMU1 COPB1 HSPG2 BNC2 DCAF1 ATP6AP1 HECTD3 SURF2 HECA ELP5 ADAMTS18 GABBR1 PSMC1 NEURL1 NCAM1 RRP36 TRAPPC5 CYFIP2 MBD2 HERC4 SCD CAPSL PPP1R7 DNAI4 HENMT1 TNKS OGA RPUSD3 TTC3 TAT TRIP4 RILPL1 GATA4 OIT3 MOS IFT88 NPR3 RPA3 PARP14 GRIA3 PDE11A SVEP1 HMGB1 TPI1 NIT1 SRCAP GLG1 RERE KATNIP FKBP1B ARL14 TAMM41 CHIT1 FNDC1 CLSTN1 BZW1 PTPRO NPAT NUDCD2 SLC39A2 CDK5 HEPHL1 COL6A6 ANK2 TM6SF1 HCRTR2 ETFB CHDH ADGRL3 CASP8 SLC15A4 CLIC5 CDS2 TPX2 SPOCK2 COL4A6
Column: NIHMS2130846-supplement-Supplementary_Tables.xlsx-TableS4_WildvsNaive_Diff-Gene_names

Genes (117): METTL24 PDPR COL6A6 SOCS2 REM1 GSTA3 FNTA RIGI TTC3 VWA8 LAMA2 CCNF ADSL PCIF1 MET NFYB GATA4 ADAMTS18 NEDD8-MDP1 SLC17A6 H3C15 HPGDS SLC6A5 CAPSL IRF5 RPA1 SRCAP DNAJC15 STAT5B MRC2 MAP4K3 RRP1B MAP3K9 TMEM50B NOP58 HCRTR2 TPPP2 HSPA8 TSPAN33 ENDOG CLIC5 TCERG1 ACHE SNAPIN PAF1 ADRA1A BNC2 SLC34A1 MAX HERC4 BIRC3 GIMAP1 C1QTNF4 MBD2 TRIM3 ZNF598 TLR8 UBC AGPS MTA1 FASLG ACSM5 SMPDL3B IRF8 SCD DUSP3 RHBDL2 COPB1 RILPL1 SNRNP200 CAPN9 CSTB OVOL1 GPT2 SLC39A2 UBLCP1 RPGR BZW1 DYRK2 NMUR2 NUDCD2 SETD2 VPS4B ZZEF1 ITM2A FBXL7 CDC37 TPX2 EEF1AKMT2 SEC62 ELP5 DNPEP SLC46A1 FBN2 PGPEP1 WDR5 NFKBIE COL12A1 MEGF6 MEPCE R3HDM4 STEEP1 ADSS1 NLGN4X PPA1 BIRC7 TREX2 NCAN OLAH SOAT1 PARP14 KLHL28 GIMAP5 KLHL6 CREBBP GIMAP4 IFT88
Column: NIHMS2130846-supplement-Supplementary_Tables.xlsx-TableS5_FunctionalModules-Gene_name

Paper: PMC12871377
